Source: Rummagene, which extracts columns of genes from supplementary tables. Genes are given as human symbols even where the study used another organism, and not in the table's order.

Genes (9): DHCR7, HSD3B2, CYP11A1, LIPA, PHEX, SGPL1, CYP21A2, ABCD1, POR
Column: v1.xml-Table_1-Causative_Gene

Paper: PMC6204320
